Paper: PMC11282472
Source: Rummagene, which extracts columns of genes from supplementary tables. Genes are given as human symbols even where the study used another organism, and not in the table's order.

Column: mmc3.xlsx-A_hysterectomy-GWS
Genes (133): KANSL2, UBE2Q2, ACP3, ZNF425, TATDN1, KIF11, ZNF254, GGA2, NAV2, BCAM, SREBF2, KCNJ8, HABP4, TAS2R14, GUCY1A1, CHMP3, CACNB2, CLCA1, TIMM23, CIMIP6, KCNE4, ACYP2, CFAP57, IRGC, CNRIP1, ZNF782, UNC5C, LEPROT, DOCK8, NSD1, RNF103-CHMP3, BUB1, CD44, GATB, TNFSF15, OR8K3, TAF5L, CNOT4, KDM3A, GPT2, C17orf75, UNCX, LRRC8B, APOBEC3B, RNF139, PDE6B, TSPAN18, OR8H3, PLEKHA6, ERGIC1, KHDRBS2, MYOM3, TWSG1, SEMA4B, AFG2A, LDHC, CEP78, AKAP9, SUPT3H, KCND2, LDHAL6A, ZNF398, BNIP1, GOLM2, TMEM64, SIX2, PSME4, TPM2, CBLC, NRG4, LIFR, CDC14B, ALDH16A1, SMIM10L1, SLC35D2, CRTC3, TUBGCP3, C8orf74, RASAL2, SPMIP4, TLN1, TGFBRAP1, GBP6, SAMD9L, ASXL2, CAPRIN2, SYCP2L, ASB1, EPHA7, GPAM, PAPPA, ZBED3, PINX1, IDH2, LCORL, FNDC3A, LRRC71, YWHAZ, SAMD9, BTBD9, GRIN3B, OSBPL8, AMTN, ITGB3, SESTD1, GPR63, SLC30A5, CTH, DNMBP, IQGAP1, INF2, CLGN, EPHA5, XKR6, LUC7L3, ANKEF1, H1-10, GABPB2, SUCLA2, LEPR, EPC1, ZNF212, USE1, SLC2A3, DSCAM, ASTN1, PTTG1IP, VPS50, PRXL2C, ZNF726, METTL14, GRID2, STARD10

Column: mmc3.xlsx-B_abdominal-GWS
Genes (48): LAT, JMJD1C, CAP2, WRN, MSMP, TMEM50A, CCDC159, DAZAP2, SMAGP, ADCY1, MAP3K3, TRIM4, GPR63, METTL2A, RAPGEF1, CACFD1, CLYBL, GJC3, BAIAP2L1, UBXN2B, CIP2A, FAM184A, ABLIM2, ADAMTS13, NDUFAF4, ZEB1, WDR27, IGSF8, PCBD2, TDRD12, FNDC3A, TFDP2, TRIM6, ARMC8, SLC7A9, LRP2, RBFOX1, SCTR, TMEM220, PPP2R2B, STKLD1, KCNJ9, TRIM6-TRIM34, FAM222A, TXNDC15, TMEM37, TCERG1, BAMBI
